Paper: PMC10257008
Source: Rummagene, which extracts columns of genes from supplementary tables. Genes are given as human symbols even where the study used another organism, and not in the table's order.

Column: main.nxml--Gene_symbol
Caption: FCGR3B, GCG, CXCL9, LAG3, CCL15, ICAM2, and BPIFA2—at the less stringent threshold of p<10−6 (**Table 4**)  Candidates for core gene status based on trans-effects on protein levelsStart position (Mb)EIF4G3CD5LCD48FCGR3BGCGCXCL9CCL19CRTAMLAG3CCL15ICAM2LIN7BNCR1BPIFA2
Genes (9): FOXP3 CD5 IL10RA CD1E LGALS3BP MEOX1 CTLA4 STAT1 CD247

Column: main.nxml--Unnamed_7
Genes (5): UBASH3A RPS26 BACH2 ATXN2 CCDC88B

Column: main.nxml--Genes_to_which_T1D_association_with_SNPs_within_200_kb_of_the_trans
Genes (8): IRF4 STH CTLA4 FLI1 IL7R BACH2 PTPRC PLEKHH2

Column: main.nxml--Gene_encoding_protein
Genes (14): CXCL9 CD48 FCGR3B CCL19 GCG EIF4G3 NCR1 ICAM2 CRTAM CCL15 CD5L LIN7B LAG3 BPIFA2

Column: mmc2.xlsx-table_s2-Associations_of_trans-_eQTL_scores_in_HLA_region_with_T1D_filtered_at_p_10_6
Caption: By far the strongest associations were those generated by trans-eQTLs in the HLA region (**Table S2**)  Table S2. Associations of trans-eQTL scores in HLA region with T1D, filtered at p < 10−6
Genes (149): DKK3 ISM1 CBLB BATF2 RAP1GAP STAT1 EIF1 TRAPPC1 WNT5B CRIP2 CDK2AP2 ACP1 GPR162 ABCG1 DTHD1 CR2 PRF1 IL2RB RRAS CNTNAP2 LRIG1 TP53INP2 PACSIN1 FECH TSPAN13 FCER2 FCRLA ANKRD55 GNLY LAG3 INPP4B BATF MRPS26 ANPEP SOCS2 VMO1 TNS1 CD6 NCALD STAG3 GBP1 MKNK2 CD79B PSMA4 CISH DMTN KLRG1 S100B SLC61A1 APMAP HKDC1 CD22 MT2A XRCC6 SEC13 DEF8 REG4 CD79A ABLIM1 TAPT1 SERPING1 NRCAM SSRP1 KLRC1 NDRG1 CUEDC2 CD248 APOBEC3H CSF1R NT5E YPEL3 BANK1 ZBTB42 SPRY2 HOPX DCTPP1 KLRF1 TMEM171 BPI PUS7L BTN3A3 PSMB10 ASIC1 IER3 SPNS3 SQSTM1 AP3M2 GBP2 CD40LG FAM13A AIF1 RNF114 UBE2L6 EGR2 CD14 TSSC4 CD5 GPR183 GZMA POLR2G OSBP2 CABP5 PPM1L CTSG TINF2 NLRC4 GALNT14 LPCAT2 SLAMF1 LGALS3BP BIRC2 GPR146 GZMK TNFSF13B SMAGP LRRN3 ADK CYB561 SLC16A10 ARID5B AOAH LYPD2 MPO CLEC5A SDF2L1 COLQ PHACTR2 SERINC2 SERPINH1 TFDP1 TNFRSF4 RUBCNL CARM1 CXCR5 CTLA4 ULK1 CYTH3 LCN2 ZNF511 NAT9 PHGDH DPP4 MS4A7 H2BC4 PBX2 PDE3B PTPN6 E2F4 APBA2

Column: mmc1.pdf-0-12q13_region; mmc5.pdf-11-12q13_region
Caption: association of T1D with SNPs in the 12q13 region has been attributed to ERBB3.31,32 **Table S1**  Document S1. Figure S1 and Tables S1, S4, and S6
Genes (16): ALDH2 GLTP OAS2 SDSL SELPLG TRAFD1 ISCU IL23A OAS3 ERBB3 RAB5B GLS2 TBX5 PPTC7 PHETA1 SH2B3

Column: mmc1.pdf-2-Genes_to_which_T1D_association_with; mmc5.pdf-13-Genes_to_which_T1D_association_with
Caption: association of T1D with SNPs in the 12q13 region has been attributed to ERBB3.31,32 **Table S1**  Document S1. Figure S1 and Tables S1, S4, and S6
Genes (17): STAT4 CFAP410 RNLS TULP1 GSDMB CCR9 IL10 UBASH3A FLI1 LIF ATXN2 GPR183 MAPK3 CTLA4 BLTP1 ITGB8 FUT2

Column: mmc3.xlsx-table_s3-All_trans-_expression_scores_associated_with_T1D_at_p_10_6
Caption: 4,103 genome-wide trans-scores for association with T1D. Of these, 309 were associated at p<10−6 (**Table S3**)  Table S3. All trans-expression scores associated with T1D at p < 10−6
Genes (293): LAP3 MARK3 PHF2 VSIG4 IL18RAP SLC25A30 NAPA PYROXD2 PMP22 TMEM106B PLEKHG3 C14orf132 TMX1 PTRH2 DEDD2 MYBL1 ITGB4 CLK3 POLA2 PTPA ZNF683 NIN IL1RAP AP3M2 SSH2 MAF PEG10 SERTAD2 PTTG1IP ATP2B1 KCNS1 CD274 LMTK2 INKA2 TTC17 PBX2 MRPS33 CDK14 GMIP ZMIZ2 ATP2B4 ANKRD28 SUPT5H NT5E SIGLEC7 UPP1 ZNF18 ENHO TTC39C CNIH3 RBMS2 BIVM MTCP1 FOS KLHL14 REC8 INPP4B CLEC10A B9D2 OSER1 FOSB C14orf93 IRF2BPL TEDC1 PRMT5 F12 HERC5 DDIT4 GPR141 PPP1R3D AK5 LPAR6 CCNDBP1 BRI3 TMEM91 ZNF419 RAP2A MDFIC STXBP1 NAPRT TSC22D3 SLAMF1 VAMP5 CRIP1 SEMA4D KAT6A OAS2 SAT1 TLR8 FBXW9 KLF6 FOXP3 RAB11FIP5 ZNF587B LYL1 PARM1 SQOR PLD1 ZNF274 ABCG1 GBP1 IL18R1 RAB10 IL15RA FKBP15 FCGR1A LPCAT4 IFNLR1 MEOX1 SECTM1 FOXN3 EPS15L1 ZBTB34 CD5 NHS PHF23 NECTIN2 METTL14 IL10RA STAT1 ATXN7L3 TMEM204 GAB3 ARF3 JPH4 IFI44L ISG15 CCL8 TCEA3 RGCC KL ELMO1 KIF27 CD247 STAU1 ASH2L RELL1 DPYD MADCAM1 LILRA6 ISM1 JMJD1C SGCE IQCE TRIM28 GBP2 CALHM6 SORCS3 DAZAP2 STARD3NL RMDN3 CALHM2 HSD17B3 HERPUD1 ARPC4 SRBD1 TZMP1 OAS3 HIPK2 CSGALNACT1 BLVRA TAGAP ITGA2 ZNF417 JUP ATP7A LGALS3BP PICK1 SH3TC1 ZNF461 IFI44 CD1E GRB10 AXL C19orf18 FCHO1 UCP2 LRRN3 TRIM8 PDK4 SLC8B1 GSAP ECRG4 RRP12 PASK SLC46A3 CLASRP LFNG ZSCAN16 NLRX1 PARP14 UBE2R2 BFSP1 CDH26 TAP1 TCP11L2 MTX1 ADAM28 HM13 RRAGA STN1 RFX2 NUFIP2 ARMH1 TMEM92 STAT4 NOTCH4 WARS1 APOBEC3C MX1 TMEM86B CHN1 SIGLEC9 CFAP45 OTUD5 FBLN5 PCBP3 RBBP8 ECT2 PRKAG2 PARP3 RCAN3 ZFP82 AEBP1 TMEM43 LAG3 ZNF772 MAP2K6 ADAM23 TM9SF4 PNOC ADAM9 DHRS3 CD1C CASP1 SAMD9L UBE2H CUEDC1 LRRFIP1 TIPARP PXYLP1 CTLA4 JDP2 FLII RAB11FIP4 BATF3 CES1 ST8SIA1 CD3D RALGPS2 EPHB2 IFIT1 GNA13 RAC1 CLCN5 LDLRAP1 EFR3A MEF2C CTDSP2 EDA CCM2 SQLE TESPA1 BCORL1 RTEL1 B4GALT1 PARP12 ACHE ORMDL3 CLDN7 TACC1 WDR91 FAHD1 NOSIP MAPK14 SLA ITPR2 EPSTI1 ASIC1 ZNF28 TSHZ2 SYNE2 FCGR2B SLC37A3 FAM91A1 PHKA2 CD163L1 SPAG9 IFI6 S1PR4 PNKP SLC71A2 NIPSNAP2
